Paper: PMC8688726
Gene lists read by software from the paper's tables and supplementary files (Rummagene). Names were converted to human gene symbols, whatever the organism studied; row order is not kept.

Column: mmc1.xlsx-OCA_panel_on_PDTOs_and_CT-PDTOs-Gen_HUGO
Caption: Supplementary Table 1
Genes (17): OR8U1 PPFIA2 NKAPL CNTN6 GATA3 DPYD PPP2R1A POM121L12 C6 OR6F1 TNFAIP3 CSMD3 DICER1 TP53 FAT1 APC COL11A1
